Source: Rummagene, which extracts columns of genes from supplementary tables. Genes are given as human symbols even where the study used another organism, and not in the table's order.

Genes (10): GSK3B, NUMA1, NUP98, RIN2, SBF1, SSU72, SVIL, UBE3C, UBR1, UBR3
Column: main.nxml-Table_1-Protein

Paper: PMC12001130
